Gene lists read by software from the paper's tables and supplementary files (Rummagene). Names were converted to human gene symbols, whatever the organism studied; row order is not kept.

Genes (63): ACTA2, ACTB, ACTL6A, APOC3, ARID1A, CAPRIN1, DDX1, DDX3X, DDX5, DHX9, DOCK2, DPF2, ELMO1, EWSR1, FUS, G3BP2, H1-2, H1-5, HNRNPA0, HNRNPA1, HNRNPA2B1, HNRNPA3, HNRNPD, HNRNPF, HNRNPH1, HNRNPH3, HNRNPK, HNRNPL, HNRNPR, HNRNPU, HSP90AA1, HSPA8, LETM1, LUC7L2, NUCLEOLIN, PABPC1, PHB2, RAC1, RAC2, RBM14, RBM39, RPL4, RPS14, RPTN, SMARCA4, SMARCC1, SMARCC2, SMARCD1, SMARCE1, SNRNP70, SNRPA, SNRPB, SNRPD2, SNRPE, SNRPF, TAF15, TFG, TSLIG3A, TUBA1C, TUBA4A, TUBB, TUBB4B, YBX1
Column: 1742-4690-9-33-S1.xls-Sheet1-Unnamed_2
Caption: of Nef-associated proteins following immunoprecipitation of Nef from unsorted cells (53–67% ZsGreen-positive) transduced with pHAGE-EF**1**  Additional file 1: Table S1.Proteins detected via LC-MS/MS in negative control, wild-type Nef, and mutant Nef samples. All proteins detected via LC-MS/MS analysis of trichloroacetic acid-precipitated HA immunocomplexes from FACS-sorted or unsorted Jurkat cells transduced to express the denoted HA-tagged Nef or empty pHAGE vector are shown alphabetically for side-by-side comparison. “Number of peptides” indicates the number of distinct peptides from a single protein detected. International Protein Index identification codes are provided in the “IPI” column. Complete alphabetical listing of proteins detected via mass spectrometry analysis for side-by-side comparision  Click here for file

Genes (56): ACTA2, ACTB, ACTL6A, APOC3, ARID1A, CAPRIN1, DDX3X, DDX5, DOCK2, DPF2, ELMO1, EWSR1, EXOC1, EXOC2, EXOC3, EXOC4, EXOC6, FUS, G3BP2, H1-2, H1-5, HNRNPA0, HNRNPA1, HNRNPA2B1, HNRNPA3, HNRNPDL, HNRNPF, HNRNPH1, HNRNPH3, HNRNPK, HNRNPU, HSP90AA1, HSPA5, HSPA8, LUC7L2, NFKB1, NUCLEOLIN, PABPC1, PHB2, PLCB3, RAC2, RPS18, SMARCA4, SMARCC1, SMARCE1, SNRNP70, SNRPA, SNRPG, SRSF7, TAF15, TFG, TUBA1C, TUBA4A, TUBB, TUBB4B, YBX1
Column: 1742-4690-9-33-S1.xls-Sheet1-Unnamed_6

Genes (66): ACTA2, ACTB, ACTL6A, ARID1A, CAPRIN1, DDX3X, DDX5, DHX9, DOCK2, DPF2, EEF1A2, ELMO1, ENO1, EWSR1, FUS, G3BP1, GAPDH, H1-2, H1-5, H2BC21, H4C9, HNRNPA1, HNRNPA2B1, HNRNPA3, HNRNPCL1, HNRNPDL, HNRNPF, HNRNPH1, HNRNPH3, HNRNPK, HNRNPR, HNRNPU, HSPA5, HSPA8, NUCLEOLIN, PABPC1, PHB1, PHB2, RAC2, RBM14, RPLP0, RPS18, RPS3, RPTN, SLC25A32, SLC25A5, SMARCA4, SMARCB1, SMARCC1, SMARCC2, SMARCE1, SNRNP70, SNRPA, SNRPD1, SNRPD2, SNRPD3, SNRPE, TAF15, TFG, TUBA1C, TUBA4A, TUBB, TUBB1, TUBB4B, YBX1, YWHAE
Column: 1742-4690-9-33-S1.xls-Sheet1-Unnamed_10

Genes (85): ACTA2, ACTB, ACTL6A, ACTN1, ACTN4, ALB, ARID1A, AZGP1, CAPRIN1, DDX1, DDX3X, DDX5, DHX9, DOCK2, DPF2, EEF1A1, EEF1A2, ELMO1, ENO2, EWSR1, FGG, FUS, G3BP2, GAPDH, GSN, H1-2, H1-5, HNRNPA1, HNRNPA2B1, HNRNPA3, HNRNPDL, HNRNPF, HNRNPH1, HNRNPH3, HNRNPU, HSP90AA1, HSP90B1, HSPA8, HSPB1, IDE, KLK5, KLK7, KPRP, MYH14, NUCLEOLIN, PABPC1, PERP, PHB1, POF1B, PRDX1, PRDX2, PSMB3, PTBP1, RAC2, RBM14, RPLP0, RPLP1, RPLP2, RPS2, SERPINA1, SERPINA12, SLC25A5, SMARCA4, SMARCC1, SMARCC2, SMARCD1, SMARCE1, SNRNP70, SNRPA, SNRPC, SNRPD1, SNRPD2, SNRPD3, SNRPE, SRSF7, TAF15, TFG, TGM1, TUBA1C, TUBA4A, TUBB, TUBB1, TUBB4B, VIM, YBX1
Column: 1742-4690-9-33-S1.xls-Sheet1-Unnamed_14

Genes (116): ACTA2, ACTB, ACTL6A, AGO2, APOD, ARID1A, ARID1B, ATXN2L, CAPRIN1, COL1A1, DDX1, DDX21, DDX3X, DDX5, DDX6, DHX9, DOCK1, DOCK2, DPF2, ELMO1, ELMO2, EWSR1, FUS, G3BP1, G3BP2, H1-2, H1-5, H2BC21, HNRNPA0, HNRNPA1, HNRNPA2B1, HNRNPA3, HNRNPD, HNRNPDL, HNRNPF, HNRNPH1, HNRNPH3, HNRNPK, HNRNPL, HNRNPM, HNRNPR, HNRNPU, HNRNPUL1, HP1BP3, HSP90AA1, HSPA5, HSPA8, HSPA9, ILF2, KHDRBS1, NPM1, NUCLEOLIN, PABPC1, PLCB3, RBM14, RBM39, RPL11, RPL13, RPL18, RPL21, RPL24, RPL27A, RPL3, RPL31, RPL35, RPL4, RPL6, RPL7, RPL7A, RPL8, RPLP0, RPLP1, RPLP2, RPS13, RPS14, RPS15A, RPS16, RPS18, RPS2, RPS23, RPS24, RPS25, RPS3A, RPS4X, RPS6, RPS8, RPS9, RTCB, SLC25A32, SMARCA4, SMARCB1, SMARCC1, SMARCC2, SMARCD1, SMARCE1, SNRNP70, SNRPA, SNRPB, SNRPC, SNRPD1, SNRPD2, SNRPD3, SNRPE, SNRPF, SNRPG, SRSF1, SRSF7, SSB, SYNCRIP, TAF15, TFG, TNRC6B, TSLIG3A, TUBB, YBX1, YBX3
Column: 1742-4690-9-33-S1.xls-Sheet1-Unnamed_18

Genes (82): ACTA2, ACTB, ACTL6A, AGO2, APOC3, ARID1A, ATXN2L, CAPRIN1, DDX1, DDX17, DDX3X, DDX5, DHX9, DOCK2, ELMO1, EWSR1, EXOC1, EXOC2, EXOC3, EXOC4, FUS, G3BP1, G3BP2, H1-2, H1-5, HNRNPA0, HNRNPA1, HNRNPA2B1, HNRNPA3, HNRNPF, HNRNPH1, HNRNPH3, HNRNPK, HNRNPR, HNRNPU, HNRNPUL1, HSP90AA1, HSPA8, LUC7L2, NUCLEOLIN, PABPC1, PAK2, PLCB3, RBM14, RPL13A, RPL21, RPL31, RPL4, RPL6, RPL8, RPLP0, RPLP2, RPS14, RPS15A, RPS18, RPS2, RPS20, RPS3, RPS3A, RPS6, RTCB, SMARCA4, SMARCB1, SMARCC1, SMARCD1, SMARCE1, SNRNP70, SNRPA, SNRPD1, SNRPD2, SNRPD3, SNRPF, SNRPG, TAF15, TFG, TUBA1C, TUBA4A, TUBB, TUBB1, TUBB4B, YBX1, YBX3
Column: 1742-4690-9-33-S1.xls-Sheet1-Unnamed_22

Genes (87): ACTA2, ACTB, ACTL6A, AGO1, DDX17, DDX21, DDX3X, DDX5, DDX6, DOCK2, DPF2, EEF1A1, EEF1A2, ELMO1, ELMO2, EWSR1, G3BP1, H1-2, H1-5, H2BC21, HNRNPA0, HNRNPA1, HNRNPD, HNRNPDL, HNRNPF, HNRNPH1, HNRNPH3, HNRNPK, HNRNPR, HNRNPUL1, HSPA5, HSPA8, HSPA9, LARP1, LETM1, NMT1, NUCLEOLIN, PABPC1, PHB1, PHB2, PLCB3, RPL18, RPL19, RPL28, RPL31, RPL4, RPL7, RPL8, RPLP0, RPLP2, RPS11, RPS14, RPS2, RPS23, RPS25, RPS3, RPS4X, RPS6, RPS8, SLC25A5, SMARCA4, SMARCB1, SMARCC2, SMARCD1, SMARCD2, SMARCE1, SNRNP70, SNRPA, SNRPB, SNRPC, SNRPD2, SNRPD3, SNRPE, SNRPG, SRSF1, SRSF7, SSBP4, TAF15, TMPO, TUBA1C, TUBA4A, TUBB, TUBB1, TUBB4B, YBX1, YBX3, YWHAQ
Column: 1742-4690-9-33-S1.xls-Sheet1-Unnamed_26

Genes (16): AP2M1, ARF6, ARHGEF7, CDC42, EXOC1, EXOC2, EXOC3, EXOC4, EXOC5, EXOC6, EXOC7, EXOC8, PAK2, PIP5K1C, RALB, RALBP1
Column: 1742-4690-9-33-S4.xls-Sheet1-Mukerji_et_al_Supporting_Table_3_-_Protein-protein_relationship_scores_for_associations_in_STRING_network
Caption: adapter protein 2, regulators and effectors of the exocyst complex (RalA, Ral-binding protein, Aurora-A, phosphatidylinositol-**4**)  Additional file 4: Table S3Protein-protein relationship scores for associations in STRING network. Scores assigned to protein-protein association relationships in the STRING knowledgebase are shown for proteins input into STRING to generate Figure 4B (described in the text). Confidence scores for protein-protein associations in Figure 4B STRING network  Click here for file

Genes (15): ARF6, AURKA, CDC42, EXOC1, EXOC2, EXOC3, EXOC4, EXOC6, EXOC7, EXOC8, PAK2, RALA, RALB, RALBP1, VAV1
Column: 1742-4690-9-33-S4.xls-Sheet1-Unnamed_1

Genes (181): ACTA2, ACTB, ACTL6A, ACTN1, ACTN4, AGO1, AGO2, ALB, APOC3, APOD, ARID1A, ARID1B, ATXN2L, AZGP1, CAPRIN1, COL1A1, DDX1, DDX17, DDX21, DDX3X, DDX5, DDX6, DHX9, DOCK1, DOCK2, DPF2, EEF1A1, EEF1A2, ELMO1, ELMO2, ENO1, ENO2, EWSR1, EXOC1, EXOC2, EXOC3, EXOC4, EXOC6, FGG, FUS, G3BP1, G3BP2, GAPDH, GSN, H1-2, H1-5, H2BC21, H4C9, HNRNPA0, HNRNPA1, HNRNPA2B1, HNRNPA3, HNRNPCL1, HNRNPD, HNRNPDL, HNRNPF, HNRNPH1, HNRNPH3, HNRNPK, HNRNPL, HNRNPM, HNRNPR, HNRNPU, HNRNPUL1, HP1BP3, HSP90AA1, HSP90B1, HSPA5, HSPA8, HSPA9, HSPB1, IDE, ILF2, KHDRBS1, KLK5, KLK7, KPRP, LARP1, LETM1, LUC7L2, MYH14, NFKB1, NMT1, NPM1, NUCLEOLIN, PABPC1, PAK2, PERP, PHB1, PHB2, PLCB3, POF1B, PRDX1, PRDX2, PSMB3, PTBP1, RAC1, RAC2, RBM14, RBM39, RPL11, RPL13, RPL13A, RPL18, RPL19, RPL21, RPL24, RPL27A, RPL28, RPL3, RPL31, RPL35, RPL4, RPL6, RPL7, RPL7A, RPL8, RPLP0, RPLP1, RPLP2, RPS11, RPS13, RPS14, RPS15A, RPS16, RPS18, RPS2, RPS20, RPS23, RPS24, RPS25, RPS3, RPS3A, RPS4X, RPS6, RPS8, RPS9, RPTN, RTCB, SERPINA1, SERPINA12, SLC25A32, SLC25A5, SMARCA4, SMARCB1, SMARCC1, SMARCC2, SMARCD1, SMARCD2, SMARCE1, SNRNP70, SNRPA, SNRPB, SNRPC, SNRPD1, SNRPD2, SNRPD3, SNRPE, SNRPF, SNRPG, SRSF1, SRSF7, SSB, SSBP4, SYNCRIP, TAF15, TFG, TGM1, TMPO, TNRC6B, TSLIG3A, TUBA1C, TUBA4A, TUBB, TUBB1, TUBB4B, VIM, YBX1, YBX3, YWHAE, YWHAQ
Column: 1742-4690-9-33-S2.xls-Mukerji_et_al_CompPASS_analysis-Unnamed_1
Caption: identify cellular proteins that associate with wild-type Nef but not mutant Nefs defective for Pak**2**  Additional file 2: Table S2.CompPASS statistical analysis of proteins detected via LC-MS/MS in negative control, wild-type Nef, and mutant Nef samples. All proteins detected via LC-MS/MS analysis of trichloroacetic acid-precipitated HA immunocomplexes from FACS-sorted or unsorted Jurkat cells transduced to express the denoted HA-tagged Nef or empty pHAGE vector are shown, grouped sequentially by descending DN-score (defined in the text and in [55]). “TSC” column lists the number of distinct peptides detected from a single protein. “Ratio” denotes the proportion of mass spectrometry datasets in the CompPASS database in which a given interactor was detected. Complete listing of proteins detected via mass spectrometry analysis with CompPASS statistics, listed sequentially by descending DN-score  Click here for file

Paper: PMC3382630
